Source: Rummagene, which extracts columns of genes from supplementary tables. Genes are given as human symbols even where the study used another organism, and not in the table's order.

Genes (9): ADGRF5, ATG9A, CKAP4, DTNA, KLHL31, POPDC2, TMEM214, TMEM38A, WFS1
Column: M110.003129.nxml--NET
Caption: but several reached levels greater than 100-fold over the median value (Fig. 3A and **Table II**)  NETs with high expression levels in muscle tissues expressed as normalized microarray intensity units and relative to median (in parentheses) for all tissues sampled (see “Experimental Procedures”)Bold values, >10× medianWFS1POPDC2KLHL31GPR116ATG9ACKAP4DTNATMEM214TMEM38A

Paper: PMC3016689
